Paper: PMC7987547
Gene lists read by software from the paper's tables and supplementary files (Rummagene). Names were converted to human gene symbols, whatever the organism studied; row order is not kept.

Column: mmc1.docx-3-Target_gene
Caption: cell detachment. The fibroblast cells at or before passage 5 were used for experiments (**Supplemental Figure S1**)  Supplemental Tables 1–6 and Supplemental Figures 1–5
Genes (5): BRD2, GAPDH, BRD4, PLK4, PLK1
